Source: Rummagene, which extracts columns of genes from supplementary tables. Genes are given as human symbols even where the study used another organism, and not in the table's order.

Genes (8): CACNA1A, TWNK, ATXN7, SPTBN2, ATXN10, ATXN3, ATXN1, PLEKHG4
Column: fnhum-09-00184.nxml--ID
Caption: Table **1**  Description of SCA6 participantsSCA1SCA2SCA3SCA4SCA5SCA6SCA7SCA8SCA9SCA10

Paper: PMC4389656
